Paper: PMC7611572 (part 1 of 2)
Gene lists read by software from the paper's tables and supplementary files (Rummagene). Names were converted to human gene symbols, whatever the organism studied; row order is not kept.

Column: EMS126856-supplement-Supplementary_Data_Set_1.xlsx-2D_multipotent_progenitors-Names
Caption: differentially expressed genes (DEG) in the respective cluster including three duct-like clusters (Fig. 4c–e; **Supplementary Data 1**)
Genes (298): ACSM3, ADGRV1, AGTR1, ALYREF, AMOT, ANGPT2, ANLN, ANP32A, ANP32E, ANXA2, ANXA3, ANXA5, ARL3, ARL6IP6, ATAD2, ATAD5, B3GAT3, BEX1, BEX3, BIRC5, BMP2, BZW1, C12orf75, CALD1, CALM2, CALU, CBX1, CBX5, CCDC141, CCND1, CD59, CDCA4, CDH1, CDH2, CDH3, CDH6, CDH7, CDK1, CDK2AP1, CENPH, CENPN, CENPU, CENPW, CIRBP, CKS1B, CLDN6, CLSPN, CMTM8, CNN3, COL18A1, COL1A2, COL9A3, COPS3, COXFA4, CSRP2, DCDC2, DCTN3, DEK, DHFR, DIAPH3, DNAJC9, DNMT1, DPCD, DSTN, DTYMK, DUT, DYNLT1, EFEMP2, EIF1B, EIF4A3, ELAPOR2, ENAH, ENY2, EPCAM, ERGIC2, ERH, EXOSC3, EXOSC8, EZH2, EZR, FANCI, FBLN1, FEN1, FKBP3, FLRT2, FRMD6, FRZB, FUS, FZD5, GINS2, GMNN, GNG5, GPC3, GTF2A2, GUCY1A2, H2AZ1, H2AZ2, H3-3A, H3-3B, HAT1, HELLS, HES4, HHEX, HLTF, HMGA1, HMGB1, HMGB2, HMGB3, HMGN1, HMGN2, HMGN3, HNRNPA1, HNRNPA2B1, HNRNPA3, HNRNPAB, HNRNPD, HNRNPH3, HNRNPK, HNRNPM, HNRNPR, HSP90AA1, HYAL2, IFITM3, IFT22, IGDCC3, IGFBP2, IGFBP7, ILF3, JAG1, KCTD16, KHDRBS1, KIF11, KIF23, KIRREL1, KPNB1, KRT18, KRT8, LAYN, LMNB1, LRATD1, LSM3, LUZP1, MACROH2A1, MAD2L1, MAGOH, MAPRE1, MARCKSL1, MCM3, MCM7, MCRIP1, MDK, MEX3A, MFAP2, MKI67, MND1, MRS2, MSH2, MT-CO3, MTCH1, MYBL2, MYO1B, NAP1L1, NASP, NCAPG, NETO1, NKX6-1, NOTCH3, NPW, NR2F1, NRP1, NT5C2, NUCB2, NUCKS1, NUCLEOLIN, NUDC, NUF2, NUSAP1, NXPH2, ORC6, OTULINL, PAPSS1, PBK, PCLAF, PCNA, PDE3A, PDIA6, PEG10, PGAM1, PKP2, PLCL1, PNN, PPP4C, PRMT1, PRTG, PSIP1, PSMB1, PSMB2, PUF60, RAB32, RAB4A, RAD23B, RAD51AP1, RAN, RANBP1, RBM17, RBM25, RBP1, RBPMS, RBX1, RCN2, RFC2, RFC3, RFC4, RFC5, ROBO2, RPA3, RRM1, RTN3, SEC11A, SEMA3C, SEPTIN7, SERPINA1, SERPINA5, SERPINF1, SERPING1, SET, SFPQ, SIVA1, SKA2, SLBP, SLC2A3, SLC4A4, SMC1A, SMC2, SMC3, SMC4, SNRPB, SNRPD1, SNRPE, SNRPG, SORD, SORT1, SOX11, SOX9, SPCS2, SPCS3, SPP1, SRP14, SRSF2, SRSF3, SRSF9, STAT1, STMN1, SUMO1, SUMO2, SYNE2, SYNGR1, TACSTD2, TCEAL9, TGFBR1, TK1, TLCD4, TMED9, TMEM106C, TMEM237, TMEM98, TMPO, TMSB15A, TNFRSF12A, TOP2A, TPI1, TPM1, TTN, TTYH1, TUBA1A, TUBA1B, TUBB, TUBB2B, TUBB4B, TYMS, UBA2, UBE2D2, UBE2I, UBE2S, UBE2T, UHRF1, USP11, UXS1, VDAC2, VGLL4, VRK1, WASF3, WFDC2, WNK2, WWC2, YWHAQ, ZBTB20, ZWINT

Column: EMS126856-supplement-Supplementary_Data_Set_1.xlsx-3D_multipotent_progenitors-Names
Caption: differentially expressed genes (DEG) in the respective cluster including three duct-like clusters (Fig. 4c–e; **Supplementary Data 1**)
Genes (285): ALDH7A1, ANAPC16, ANGPT2, APEX1, APRT, ARF5, ARHGEF19, ARL2, ARRDC3, ATP5F1E, ATP5MC1, ATP5MC2, BANF1, BCAT1, BRD8, BTBD3, BTF3, BTG1, CADM1, CADPS, CBX3, CCDC141, CDC26, CDH10, CDKN3, CGNL1, CHD9, CHST2, CLNS1A, CNN3, COL21A1, COL2A1, COMMD6, COX6C, COX7C, CPA1, CPA2, CSGALNACT1, CTBP2, CTNNAL1, CXCL12, CYB5A, CZIB, DBI, DCX, DEPTOR, DIO3, DLK1, ECE1, EEF1A1, EEF1B2, EEF1D, EIF3E, EIF3K, ELMO1, ERBB4, ERRFI1, ESD, F3, F5, FAM229B, FAU, FERMT2, FLRT2, FMC1, FTH1, GAPDH, GATM, GCA, GCSH, GFRA3, GNG5, GP2, H3-3A, HEY1, HIBCH, HMGA2, HNRNPA1, HNRNPA2B1, HNRNPDL, HSP90AB1, HSPE1, ID1, ID3, IGFBP3, IMMP1L, IVNS1ABP, JAG1, JCAD, JUN, KCNH7, KCTD16, KIRREL2, KMT2E, LAMTOR4, LAP3, LAPTM4B, LARS1, LDHB, LEFTY1, LMO3, LRATD1, LSM2, LSM5, LSM7, LYPD6B, MAOA, MAPRE2, MCC, MEGF10, MEST, MGST1, MNX1, MRPL11, MRPS21, MYL6B, MYO10, N4BP2L1, NACA, NADK2, NDUFA12, NECTIN3, NEDD8, NFE2L3, NHP2, NIPSNAP3A, NKX6-1, NLGN1, NME1, NME7, NPM1, NRARP, NREP, NTM, OST4, OSTC, PARK7, PCBD1, PDX1, PFDN5, PGM1, PHGDH, PLAAT3, PLEKHB1, PNISR, POLR1D, POLR2F, POLR2I, PPIA, PRKCQ, PSMA1, PSMB1, PSMB6, PTF1A, PTGES3, QSOX1, RACK1, RALYL, RBPJ, REX1BD, RHOBTB3, RHOV, RIC3, RPL10, RPL10A, RPL11, RPL12, RPL13, RPL14, RPL15, RPL18, RPL18A, RPL19, RPL22, RPL24, RPL26, RPL27, RPL28, RPL29, RPL3, RPL30, RPL32, RPL34, RPL35, RPL35A, RPL36, RPL37, RPL39, RPL41, RPL5, RPL6, RPL7A, RPL8, RPLP0, RPLP1, RPLP2, RPS10, RPS12, RPS13, RPS14, RPS15, RPS15A, RPS18, RPS19, RPS2, RPS21, RPS23, RPS24, RPS25, RPS27, RPS27A, RPS28, RPS29, RPS3, RPS3A, RPS4X, RPS5, RPS6, RPS7, RPS8, RPS9, RPSA, RTL1, S100A11, SAMD5, SDHAF3, SEC11A, SELENOH, SELENOW, SEM1, SERF2, SERINC5, SEZ6L, SIM1, SLC16A12, SLC25A3, SLIT3, SMIM14, SMIM20, SNRPE, SNRPF, SOD1, SORD, SOX6, SPINK1, SPINT2, SPX, SRM, SRP14, SRP9, SRSF5, SRSF9, SSBP1, SSBP2, STARD13, STIM2, STXBP5, SULF1, SUMO2, SV2A, THYN1, TIMM13, TKT, TMA7, TMEM230, TMEM258, TOMM7, TRMT112, TSC22D1, TTLL7, TTN, TTYH1, UBA52, UBL5, UCHL1, UFC1, UGDH, UQCRB, VCAN, WASF3, WNK2, WWTR1, YBX1, YPEL2, ZFP36L2

Column: EMS126856-supplement-Supplementary_Data_Set_1.xlsx-2D_unipotent_ductal_progenitors-Names
Caption: differentially expressed genes (DEG) in the respective cluster including three duct-like clusters (Fig. 4c–e; **Supplementary Data 1**)
Genes (298): ABRACL, ADAMTS12, ADAMTS18, AHNAK, AK4, AKR1D1, ALPK3, ANP32A, ANXA2, ANXA3, APEX1, APOE, ARL4C, ASH2L, ASPH, ATP1B3, ATP2B1, ATP5MC3, BASP1, BEX3, BSG, C12orf57, CACNG4, CALM3, CALU, CAMK2D, CARHSP1, CBX1, CCNB1IP1, CCNI, CCT2, CD99, CDC42, CDH2, CDV3, CENPV, CFL1, CGA, CHLSN, CIRBP, CKAP4, CKB, COL4A1, COL4A2, COL4A6, COL5A2, COXFA4, CPE, CPVL, CSDE1, CSRP2, CTSC, CTXN1, DDAH2, DIPK2A, DNAJC15, DPYSL3, EEF1B2, EEF1D, EFEMP1, EFNB2, EIF4EBP1, EIF5, ENO1, ENY2, EPB41L2, EPSTI1, ERH, ERP29, FAM107B, FBLN1, FGF13, FILIP1L, FKBP3, FKBP7, FLRT3, FLT1, FN1, FOXA1, FSCN1, FSTL1, FUNDC2, FUS, FZD5, GAPDH, GASK1B, GGH, GLRX5, GPC3, GPX4, GPX8, GSTA2, H2AZ1, H3-3A, H3-3B, HACD3, HIF1A, HINT1, HMGA1, HMGB3, HMGN1, HMGN2, HMGN3, HNRNPA1, HNRNPAB, HNRNPC, HNRNPD, HNRNPDL, HNRNPF, HNRNPK, HNRNPM, IDH2, IGDCC3, IGFBP5, IGSF9, IRS1, JADE1, JPT1, KCNH5, KCTD8, KHDRBS1, KIF21A, KRAS, KRT18, KRT19, KRT8, LAMA1, LAPTM4A, LAPTM4B, LDHA, LDHB, LGALS3, LIMD2, LIN28A, LSM4, LY6E, MARCKSL1, MDK, MECOM, MEX3A, MFAP2, MIDN, MLLT11, MPC2, MSN, MSRB2, MYCN, MYL6, MYL9, MZT2A, MZT2B, NACA, NAP1L1, NASP, NDUFS5, NME4, NPM1, NPY1R, NRP2, NT5DC2, NTRK2, NUDT4, ODC1, ONECUT2, PAFAH1B3, PEBP1, PGAM1, PGK1, PHGDH, PHPT1, PITX2, PKM, PLPPR3, PLS3, PLTP, PPIA, PPP1R14B, PPP3CA, PRDX1, PRDX2, PRDX4, PRDX6, PRMT1, PROM1, PRSS1, PRSS2, PRSS35, PRTG, PRXL2A, PSAT1, PSMA7, PTMA, PXDN, RAB34, RALA, RAN, RANBP1, RBM8A, RBX1, RCN1, RCN2, RDX, RPL10A, RPL11, RPL13, RPL14, RPL15, RPL18, RPL23A, RPL24, RPL35A, RPL4, RPL5, RPL6, RPL7A, RPL8, RPL9, RPLP0, RPS14, RPS15A, RPS18, RPS19, RPS2, RPS3, RPS3A, RPS5, RPS7, RPS8, RPSA, RTRAF, S100A10, SAT1, SATB2, SEMA3A, SEPTIN11, SET, SFPQ, SH3BP5, SLBP, SLC16A1, SLC1A3, SLC2A1, SLC2A3, SLC49A4, SMARCA4, SNN, SNRPD2, SNRPE, SNRPN, SORBS2, SOX4, SPARC, SPART, SPHKAP, SPRY2, SPTLC3, SPTSSB, SRP14, SRSF9, STMN1, STRAP, SUB1, SUMO2, SYNCRIP, SYTL5, TAC3, TAGLN2, TCAF1, TENM3, TLN2, TMEM141, TMSB10, TMSB4X, TNNT1, TOMM20, TPI1, TPM2, TRIM24, TSPAN13, TSPAN2, TTR, TUBA1A, TUBA1B, TUBB, TUBB2B, TXNDC17, TXNIP, UACA, UBE2E3, UBE2I, UBE2V2, UQCRH, VIM, YBX1, YTHDF2, YWHAQ, ZBTB16, ZFP36L1

Column: EMS126856-supplement-Supplementary_Data_Set_1.xlsx-3D_unipotent_ductal_progenitors-Names
Caption: differentially expressed genes (DEG) in the respective cluster including three duct-like clusters (Fig. 4c–e; **Supplementary Data 1**)
Genes (289): A1CF, ABRACL, ACAT2, ACOT13, ADAMTS19, AFP, AGR2, AK4, AKR1A1, ALDH3A2, AMIGO2, AMN, APEX1, APOA2, APOB, APOC1, APOE, APOM, APRT, ARSL, ASPH, ASRGL1, ATP11C, ATP5IF1, ATP5MC1, ATP5ME, BEX5, BIN1, BZW2, C8orf34, CCNB1IP1, CCNG1, CDHR3, CDX2, CHCHD10, CLCN3, CLIC1, CLRN3, COA4, COL27A1, COL2A1, COL5A2, CRYM, CST3, CTSC, DBI, DCTPP1, DECR1, DECR2, DHCR24, DNPH1, DPP4, EBP, EEF1B2, EEF1D, ELOB, ELOVL6, ENO1, ETHE1, EXT1, F2, FABP1, FABP5, FADS2, FAM162A, FASN, FDFT1, FDPS, FILIP1L, FLNA, FLRT3, FN1, FSCN1, FTL, GAMT, GAPDH, GCNT1, GLUD1, GLYCTK, GNAI1, GNPDA1, GOLIM4, GOLM1, GPC3, GSTA2, GTF3C6, GULP1, H2AJ, HES1, HINT1, HMGCR, HMGCS1, HMGCS2, HNF4A, HSD17B2, HSPA8, HSPD1, HSPE1, ICAM3, IDH1, IGSF9, IRS1, ISOC2, KCNJ13, KHDRBS3, KLF5, LAPTM4B, LDHB, LGALS2, LGALS3, LIPC, LIPG, LSM7, LSS, LUZP2, MECOM, MGST1, MIF, MIX23, MPC2, MPST, MPV17L, MPZL2, MRPS15, MRPS25, MRPS26, MSMO1, MT-ND4L, MTTP, MVD, MYC, NDUFS5, NHP2, NME1, NME2, NOVA1, NPM1, NQO1, NQO2, ODC1, PAFAH1B3, PAICS, PAQR5, PCSK5, PCSK9, PCYT2, PGP, PHF14, PHLDA2, PIK3C2G, PITX2, PKIA, PLA2G12B, PLBD1, PLCG2, PNPLA3, PNRC2, PPP1R14B, PPP6R2, PRDX1, PRKAB2, PRR15, PTGR1, PTMS, PYGL, RACK1, RAMP1, REEP6, REX1BD, RNASE1, RNF145, RPL10, RPL10A, RPL11, RPL12, RPL13, RPL13A, RPL14, RPL18A, RPL19, RPL22L1, RPL24, RPL27, RPL27A, RPL28, RPL29, RPL3, RPL30, RPL32, RPL34, RPL35, RPL35A, RPL36, RPL37, RPL38, RPL39, RPL41, RPL7, RPL7A, RPL8, RPLP0, RPLP1, RPLP2, RPS10, RPS11, RPS12, RPS13, RPS14, RPS15, RPS15A, RPS18, RPS19, RPS2, RPS21, RPS23, RPS24, RPS25, RPS26, RPS27, RPS27A, RPS28, RPS29, RPS3, RPS3A, RPS4X, RPS5, RPS6, RPS8, RPS9, RPSA, S100A10, S100A11, S100A13, S100A16, SAT1, SCD, SERPINB6, SESN3, SIPA1L2, SLC16A1, SLC16A10, SLC25A33, SLC39A5, SLC47A1, SLC7A8, SNRPD2, SNRPF, SOCS2, SPIB, SPRY1, SPRY2, SPTLC3, SQLE, SRM, STEAP1, STEAP2, SUCLG1, TAF1D, TDRD7, TFDP2, TFRC, TIMM13, TIMM8B, TINAG, TKT, TLN2, TM7SF2, TMA7, TMEM141, TMEM177, TMEM256, TMEM97, TMSB10, TOMM7, TOP1, TP53I3, TPM2, TRAPPC6A, TUBA1C, TXN, TXNDC17, UBA52, UBC, VARS1, VCAN, VDAC1, WDR12, YBX1, ZFP42

Column: EMS126856-supplement-Supplementary_Data_Set_1.xlsx-duct-like_cells_1-Names
Caption: differentially expressed genes (DEG) in the respective cluster including three duct-like clusters (Fig. 4c–e; **Supplementary Data 1**)
Genes (293): ABHD3, ACTN4, ADAM9, ADGRG6, AGPAT2, AHNAK, AKAP7, AKAP9, AMBP, ANKRD1, ANXA2, ANXA4, AREG, ARID3A, ARL6IP5, ARMCX3, ATF3, ATP1A1, ATP1B1, B4GALT4, BAAT, BCL10, BICC1, BRI3, BTG1, BTG2, C18orf32, C6orf141, CAPS, CASP3, CAST, CAV2, CCDC186, CCDC68, CCND2, CCPG1, CD24, CD46, CD47, CD59, CD63, CDC42EP1, CDH6, CDKN1C, CEBPD, CFTR, CHMP3, CHMP4B, CLDN1, CLDN4, CLDN6, CLU, COMT, CTBS, CTNNB1, CTSE, CTSH, CTSZ, CXXC5, CYBA, CYSTM1, DHRS7, DKK1, DNAJC22, DPP7, DSEL, DST, DUSP1, DUSP4, DYNC1I2, EDN1, EEF1A1, EEF2, EGR1, EGR3, EHF, EIF4A2, ELF1, ELF3, ELOVL1, EPS8L2, ERLEC1, ETNK1, ETS2, FAM3C, FBLIM1, FCGRT, FGFR3, FILIP1L, FOS, FTL, FUT4, FXR1, GABARAP, GADD45A, GALNT1, GALNT3, GAS2L3, GCC2, GCNT4, GDF15, GLG1, GNAS, GNG5, GOLGB1, GOLIM4, GSN, GSTM3, H2AC6, HABP2, HEBP1, HEXB, HLA-A, HOOK3, HSD17B11, HSPB1, HSPG2, ID1, ID2, ID4, IER2, IER3, IER5L, IL1RAP, IL32, ITGB1, ITM2B, JUN, JUNB, KCND2, KCNJ16, KDM4B, KLF10, KLF5, KLF6, KRT19, KRT8, LAD1, LAMP2, LDLR, LIPH, LMBRD1, LMNA, LMO7, LRATD2, LYZ, MAF, MAFF, MAP1LC3B, MAP4, MBNL2, MCL1, MEIS2, METRNL, MISP, MMP24OS, MT1F, MYH14, MYL12B, MYRF, NARS1, NECTIN4, NFE2L2, NFKBIA, NFKBIZ, NHERF1, NHSL3, NPTN, NR0B2, NR4A1, ONECUT2, OPTN, PABPC1, PALM3, PAQR8, PCDHB2, PCMTD1, PDCD4, PDLIM1, PDP1, PERP, PFKFB3, PGRMC2, PHLDA2, PLD3, PLP2, PLSCR1, PON2, PPARG, PPIC, PPP1R9A, PRDM16, PRSS22, PRSS8, PTGER4, QPRT, R3HDM2, RAB11FIP1, RAB27B, RBM47, RDH11, RDX, RELL1, RHOB, RHOC, RNF19A, ROMO1, RPL13A, RPL17, RPL23, RPL31, RPL36A, RPL37, RPL37A, RPL38, RPL7, RPS17, RPS20, RPS27, RPS29, RRBP1, S100A10, S100A14, S100A6, SAMD11, SAMD13, SAT1, SC5D, SCTR, SDC4, SEC62, SEMA6A, SEPHS2, SERINC2, SERPINA4, SFRP5, SFXN3, SKIL, SLC25A24, SLC40A1, SLC41A2, SLC4A7, SMAD7, SON, SP100, SPAG16, SPART, SPINK1, SPTBN1, SQSTM1, SSR4, STARD10, STAT3, STAT6, SULT1C4, SULT1E1, SUMF2, TACC1, TAMALIN, TAX1BP1, TAX1BP3, TENT5A, TES, TGIF1, TGOLN2, TLN1, TM9SF3, TMBIM1, TMBIM4, TMEM106B, TMEM37, TMSB4X, TNFRSF12A, TOB1, TPT1, TRNP1, TSHZ2, TSPAN12, UBC, UGCG, UGT2A3, UGT2B15, UNC5B, UPK1B, USH1C, VAMP8, VEGFA, VPS13C, WNT4, WWTR1, ZBTB38, ZBTB7A, ZFP36

Column: EMS126856-supplement-Supplementary_Data_Set_1.xlsx-duct-like_cells_2-Names
Caption: differentially expressed genes (DEG) in the respective cluster including three duct-like clusters (Fig. 4c–e; **Supplementary Data 1**)
Genes (298): A1CF, A2M, ABHD3, ACO2, ACOX1, ACTN4, ADAM9, AFP, AGPAT2, AGR2, AHNAK, AHR, AIG1, AKR1C1, ALDH2, AMN, ANKRD9, ANPEP, APOA1, APOA2, APOB, APOC1, APOC2, APOC3, APOE, APOM, AREG, ARID3A, ASL, ASPH, ATP1B3, ATP2C1, ATP6AP1, B4GALT1, BMP2K, BNIP3, C19orf33, C1orf116, CAPN2, CD63, CD68, CD9, CDH17, CDHR5, CDK2AP2, CDKN1A, CDX2, CEBPA, CHP1, CHPF, CIDEB, CLDN1, CLDN4, CLDN7, CLTB, COLGALT1, COMT, CORO2A, CST3, CSTB, CTSA, CTSB, CTSD, CXCL16, CYP1A1, DAZAP2, DGAT1, DHCR24, DHCR7, DHRS11, DNASE1, DOK4, DPP4, DST, DYNLT3, EBP, EHD1, ENTPD5, EPS8L2, EPS8L3, F10, F11R, F2RL1, FABP1, FADS2, FAM114A1, FAM177A1, FBXO2, FCGRT, FGA, FGB, FGG, FLNB, FLVCR1, FOSL2, FRK, FTL, FUCA2, GLMP, GLRX, GLS, GLTPD2, GNA11, GNG12, GNS, GOLM1, GOLT1A, GPX3, GRN, GSN, GSTA1, GSTA2, GSTK1, GSTP1, GUCY2C, HDHD3, HEBP1, HEPH, HEXA, HEXB, HGD, HLA-A, HLA-C, HLA-E, HMGCS1, HNF4A, HPGD, HPN, HSD17B11, HTATIP2, HYOU1, IDH1, IDI1, IL2RG, IL32, INAVA, INSIG1, ITM2B, ITPRID2, JOSD1, JUP, KDELR2, KIAA2013, KLF6, LAD1, LAMB3, LAMC2, LAMP1, LASP1, LDLR, LGALS3, LIPH, LMNA, LMO7, LRP1, LRP10, LSR, LY6E, MAFF, MAN1A1, MAN2A1, MAPK3, MBOAT7, MEP1A, MFGE8, MGAT4B, MGST1, MIA2, MICAL2, MISP, MMP1, MMP24OS, MSMO1, MST1, MTTP, MUC13, MVD, MVP, MXD1, MYO5B, NCOA4, NEU1, NHERF1, NPC1, NPC1L1, NPC2, NQO1, NUCB1, OCLN, OGDH, OPTN, P2RX4, P4HB, PAG1, PARM1, PCSK5, PDIA5, PDP1, PEPD, PGAP6, PHGR1, PHLDA2, PKP3, PLAC8, PLEC, PON2, PPIC, PPP1R14A, PRAP1, PRR13, PRR15, PRSS8, PSAP, PTTG1IP, QPRT, RAB11FIP1, RAB31, RAMP1, RAP1A, RBM47, RBP4, RDH10, RDX, REEP6, RHOC, RHOF, RNF128, RPN1, RRBP1, S100A10, S100A14, S100A16, S100A6, SAT1, SC5D, SCARB1, SCARB2, SCD, SDCBP2, SDF4, SEC23A, SEC61A1, SELENON, SELENOP, SEMA3B, SERINC2, SEZ6L2, SFXN3, SHISA5, SIAE, SLC1A1, SLC25A1, SLC39A5, SLC3A1, SLC3A2, SLC44A4, SLC46A1, SLC67A1, SLC7A7, SLCO2B1, SMPDL3A, SPINT1, SPTBN1, SQSTM1, ST14, STARD10, STX3, SURF4, TAPBP, TDP2, TENT5A, TFF1, TFPI, THRB, TIMP2, TM4SF1, TM9SF2, TMBIM1, TMBIM6, TMEM120A, TMEM238, TMEM45B, TOR1AIP2, TPP1, TSPAN1, TSPAN3, TST, TTR, TUBA1C, UBC, UGCG, UGT2A3, UGT2B11, UGT8, USH1C, VAT1, VIL1, ZFP36

Column: EMS126856-supplement-Supplementary_Data_Set_1.xlsx-duct-like_cells_3-Names
Caption: differentially expressed genes (DEG) in the respective cluster including three duct-like clusters (Fig. 4c–e; **Supplementary Data 1**)
Genes (298): ABRACL, ACOT9, ACTN4, ADAM9, ADAMTS1, AFF4, AFP, AGR2, AHNAK, ALDH1A1, AMN, ANXA4, APLP2, APOA1, APOC1, ARID3A, ARID5B, ARL14, ARPC2, ATF3, ATP1A1, ATP8B1, B2M, BMP2K, BTG2, C19orf33, CALCOCO2, CALML4, CAMK2D, CAPG, CAPN2, CAPNS1, CASP10, CCDC68, CCNG2, CCNYL1, CD2AP, CD9, CDH17, CDHR5, CDKN2B, CDV3, CDX2, CEBPA, CEBPD, CHMP2B, CHPT1, CLCN3, CLDN1, CLDN18, CLDN3, CLDN4, CLDN7, CLINT1, COBLL1, COL14A1, COMT, COPB1, COXFA4L3, CSTB, CTNNA1, CTSA, CYP3A5, CYP51A1, DAZAP2, DHRS11, DHRS7, DNAJC3, DNASE1, DSP, DST, EDN1, EFNB2, EGR1, EHD4, ELF3, EPCAM, EPS8, ERLEC1, ERO1A, ETS2, F10, F2R, F2RL1, FABP1, FAM107B, FAM13A, FAM162A, FBLIM1, FCGRT, FGB, FILIP1L, FLNB, FOS, FOSL2, FOXP2, FTL, FUT4, FXYD3, GALNT3, GATM, GCC2, GEM, GIPC2, GLO1, GLS, GOLGA4, GOLM1, GPCPD1, GSTA1, GUCY2C, HEPH, HES1, HEXB, HIGD1A, HMGCS1, HPGD, HSD17B11, HTATIP2, IARS2, IDI1, IER2, IL6ST, INAVA, ITM2B, ITPRID2, JAK1, JUNB, JUND, JUP, KIF13B, KLF3, KLF4, KLF5, KLF6, KPNA3, KRT19, LAMB2, LAMC2, LDLR, LGALS3, LIPH, LMO7, LRP10, LSR, LUM, LUZP2, MAF, MAFF, MAP1LC3B, MEP1A, MFGE8, MIA2, MICU1, MLLT3, MMP1, MOSPD2, MPC2, MSMO1, MST1, MT1E, MT1F, MT2A, MTMR11, MXD1, MYL12B, MYOF, NCOA7, NEU1, NFE2L2, NFKBIA, NIPAL1, NPC2, NPNT, NR4A1, OCLN, OPTN, PAG1, PAQR8, PARM1, PCDH7, PDGFA, PDLIM1, PDLIM5, PGM3, PHGR1, PLA2G12B, PLAC8, PLEKHH2, PLSCR1, PMAIP1, PNRC1, POF1B, PON2, PPFIBP2, PPIC, PPP1R15A, PRELID2, PRR13, PRR15, PVR, QPRT, RAB11FIP1, RAB27B, RAB31, RALB, RAMP1, RAP1A, RAP1B, RASSF6, RBM47, RDH10, REG4, RFLNA, RHOC, RHPN2, RND3, RPL13A, RPL23, RPL31, RPL36A, RPL37A, RPL38, RPL7, RPS11, RPS17, RPS20, RPS27, RPS29, RRBP1, S100A10, SAT1, SCP2, SDF4, SEC23A, SEC31A, SELENOP, SELENOS, SEZ6L2, SHISA5, SHROOM3, SLC15A1, SLC2A13, SLC39A5, SLC44A4, SLC4A7, SLC7A11, SLC7A7, SLC9D1, SPAG9, SPATS2L, SPINK1, SPRY2, SPRYD7, SPTBN1, SQSTM1, STAT3, STX12, SULT1C2, SULT1E1, SYAP1, SYTL2, TAX1BP1, TAX1BP3, TENT5A, TES, TFPI, THRB, TIPARP, TLCD2, TM9SF2, TM9SF3, TMBIM1, TMED4, TMEM141, TMEM144, TMEM54, TMSB4X, TOB1, TOR1AIP2, TPM3, TPT1, TRIB1, TSPAN3, TSPAN8, TTR, TUBB2A, UBE2B, UGCG, UPK1B, USH1C, VIL1, VPS4B, WEE1, XBP1, YWHAZ, ZFAND5, ZFP36

Column: EMS126856-supplement-Supplementary_Data_Set_1.xlsx-endocrine-like_cells-Names
Caption: differentially expressed genes (DEG) in the respective cluster including three duct-like clusters (Fig. 4c–e; **Supplementary Data 1**)
Genes (295): A1BG, A1CF, ABCA5, ABCC8, ABHD14A, ACLY, ACTL6B, ACVR1C, ACYP2, AKAP12, ALCAM, ALDH1A1, AMPH, ANKS1B, ANXA6, APLP1, ARFGEF3, ARX, ATOSA, ATP2A3, ATP5F1E, ATP6V1G1, BAALC, BASP1, BBLN, BEX2, BNIP3, C14orf132, C1QL1, CACNA2D1, CADPS, CALCOCO2, CALY, CBFA2T2, CBX6, CCDC28B, CD200, CDC42EP3, CDK5R2, CELF3, CELF4, CEP15, CFAP65, CFC1, CHGA, CHGB, CLEC11A, CNBD2, CNIH2, COX17, COX5A, CPE, CRH, CRMP1, CRYBA2, CSRNP3, CXXC4, DBI, DCC, DCX, DDC, DEPP1, DNAJC12, DPP10, DSP, EID1, EIF4A2, ELAPOR1, ELAVL2, ELAVL4, ELL2, ELP4, ENPP1, ERLN, ERN1, ERO1B, ESYT1, ETV1, F10, FAM174A, FAM181B, FDFT1, FEV, FGF14, FHL1, FKBP1B, FOXP1, FSTL5, GABARAPL2, GABRB3, GAD2, GCG, GCH1, GCK, GCNT1, GDAP1, GDAP1L1, GDI1, GHRL, GIPR, GNAO1, GNAS, GNG4, GPBAR1, GRSF1, GSE1, GSTA4, H2AC25, HAGH, HEPACAM2, HERPUD1, HES6, HMGCR, HMGCS1, IDI1, IDS, IGFBPL1, IMMP1L, INA, INS, INSIG1, INSM1, IRF2BP2, IRX1, IRX2, ISL1, JUND, KCNB2, KCNH6, KCNJ6, KCNK16, KCNK17, KCTD12, KIF1A, KIF5C, LMO2, LRRC10B, LSS, LY6H, LYSMD2, MAFB, MAN1A1, MANEAL, MAP1B, MAP2, MAP6, MAPRE3, MARCHF8, MIF, MLLT11, MLXIPL, MOB1B, MSMO1, MT-ND4L, MTSS1, MVD, MVK, MYL6, MYL6B, NAA20, NAAA, NAV1, NAV3, NBEA, NCAM1, NDUFB11, NEURL1, NEUROD1, NICOL1, NKX2-2, NME3, NNAT, NOAZFP, NOL4, NPAS3, NR3C1, NRXN1, OCIAD2, P4HTM, PAK3, PAPSS2, PAX6, PCDH9, PCSK1, PCSK1N, PCSK2, PDE3B, PDE4DIP, PDK3, PEMT, PIGP, PJA2, PLD3, PLPPR2, PLXNA2, PNMA2, PODXL2, PPP1R1A, PRDX5, PRKAR1A, PROC, PRUNE2, PRXL2C, PSD, PTPRN, PTPRN2, PTS, QDPR, QPCT, RAB26, RAB2A, RAB3B, RAB3C, RAP1GAP2, RASA4, RASD1, RCAN3, REEP2, RFK, RFX6, RGS17, RGS4, RIC3, RIMBP2, RIMS2, RPAIN, RPL3, RTN1, RUFY3, RUNDC3A, RUNX1T1, SCD, SCG2, SCG3, SCG5, SCGN, SEC11C, SERPINI1, SESN3, SEZ6L, SEZ6L2, SLC7A14, SLC7A2, SLC7A8, SMARCA2, SNAP25, SNRPN, SPATC1L, SRRM4, SSBP4, SSR4, SST, SSTR2, ST18, ST6GALNAC5, STARD10, STARD4, STMN2, STMN3, STX1A, STXBP1, SYNE4, SYP, SYT11, SYT14, SYT4, SYT5, SYT7, TAGLN3, TBCB, TBCC, TERF2IP, TLE5, TM7SF2, TMED8, TMEM196, TMOD1, TMOD2, TOX, TP53INP1, TPD52, TSPAN7, TTC39A, TTR, TUBA1A, TUBA4A, TUNAR, UCHL1, UCP2, VLDLR, VSTM2L, VWA5B2, WFS1, ZDHHC14, ZKSCAN1

Column: EMS126856-supplement-Supplementary_Data_Set_1.xlsx-endothelial-like_cells-Names
Caption: differentially expressed genes (DEG) in the respective cluster including three duct-like clusters (Fig. 4c–e; **Supplementary Data 1**)
Genes (296): A1BG, A2M, ABHD17A, ABL2, ACTB, ACTG1, ACTN4, ADA, ADAM15, ADAM19, ADGRL4, ADM, AFAP1L1, AKAP13, AP2S1, ARGLU1, ARHGAP29, ARHGDIA, ARHGEF12, ARHGEF7, ARL2BP, ARPC2, ARPC4, ARPC5, ATOX1, BCAP29, BCL6B, BMPR2, BRI3, BTG1, CALCRL, CALM1, CAP1, CAPN2, CAVIN1, CCDC82, CCDC85B, CD34, CD40, CD81, CD93, CDC42EP3, CDH5, CDK17, CEP170, CFL1, CFLAR, CHST1, CLDN5, CLIC4, COL15A1, COL4A1, COL4A2, COL6A2, CPNE2, CREM, CRIM1, CRIP2, CRMP1, CSTB, CTNNA1, CTNNB1, CTTN, CXCR4, DAB2, DEGS1, DEPP1, DGKD, DGKH, DIPK1B, DLC1, DLL4, DOCK4, DOCK6, DYNC1H1, ECSCR, EFCAB14, EFNA1, EFNB2, EGFL7, EIF4G2, ELK3, ENG, EPAS1, ERG, ESAM, ESM1, ETS1, EVA1B, F2R, FAM107B, FAM124B, FBLIM1, FCGRT, FERMT2, FGD5, FGFR1, FHL3, FKBP1A, FLI1, FLNA, FLT1, FSCN1, FURIN, FXYD5, FZD4, GIMAP4, GJA1, GJA4, GNAI2, GNAS, GNG11, GRN, GSN, HBEGF, HECW2, HEY1, HEY2, HLA-E, HMOX2, HSPG2, ICAM2, IER2, IFITM3, IGFBP3, IGFBP4, IL3RA, IPO11, ITGA2, ITGA5, ITPKB, ITPRIPL2, JAG2, JAK1, JAM3, JMJD1C, JUNB, KDR, KIF26A, KITLG, KLF6, LAMA4, LAMB2, LAMC1, LBH, LIMCH1, LIMS1, LMO2, LRRC8C, LXN, MACF1, MAGED2, MAP1B, MAP1S, MAP2K1, MAP3K11, MAP4K2, MAP4K4, MARCKS, MARCKSL1, MAST4, MBOAT7, MECOM, MEF2C, MIDN, MLF1, MMP14, MMP2, MMRN2, MPRIP, MPZL1, MSN, MTSS1, MYCBP2, MYCT1, MYH9, MYL12A, MYL6, MYO10, N4BP3, NES, NETO2, NFIB, NHERF2, NID1, NOP10, NOTCH1, NOTCH4, NOVA2, NRP1, OST4, PCDH1, PDGFB, PEA15, PECAM1, PFN1, PGF, PGM2L1, PKIG, PLEKHA1, PLEKHG1, PLK2, PLS3, PLVAP, PLXNA2, PLXND1, PMEPA1, PNP, PODXL, POMP, PPM1F, PPP1R18, PREX1, PRND, PRNP, PROCR, PRSS23, PTMS, PTP4A3, PTPRB, PXDN, QKI, RAB3D, RAB5C, RAC1, RALB, RAMP2, RAPGEF2, RAPH1, RASGRP3, RASIP1, RASSF2, RBMS1, RGS3, RGS5, RHOC, RHOG, RIPOR1, RNASE1, S1PR1, SEC14L1, SERPINH1, SH2B3, SH2D3C, SH3BGRL3, SHANK3, SHISA5, SIPA1L2, SMAD1, SMTN, SMURF2, SNRK, SOX17, SOX18, SPARC, SPRY4, SPTBN1, ST8SIA4, STC1, TCF4, TCIM, TFPI, TGFB1I1, TGFBR2, THBD, THSD1, TIE1, TIMP1, TM4SF18, TMEM255B, TMSB10, TMSB4X, TP53I11, TPM2, TPM3, TPM4, TSC22D1, TSPAN18, TUBB6, UBE2J1, UCHL1, UNC5B, USP31, VASH1, VASP, VAT1, VGLL4, VIM, WASF2, WDR1, WWTR1, YES1, YWHAH, YWHAZ, ZDHHC21, ZEB1

Column: EMS126856-supplement-Supplementary_Data_Set_2.xlsx-Sheet1-dynamical_genes
Caption: during the differentiation process (Fig. 6f). The top 300 dynamic genes are listed in **Supplementary Data 2**
Genes (288): A2M, AADAC, ABCC2, ABCG2, ACTC1, ADAMTS5, ADGRF1, ADIRF, ADM, AFAP1L1, AFP, AGR2, AGR3, AKAP12, AKR1B10, AKR1C1, AKR1C3, ALB, ALDH1A1, AMN, ANGPTL3, ANKRD1, ANPEP, ANXA1, ANXA10, ANXA13, APOA2, APOB, APOC3, APOM, AREG, ARFGEF3, ARX, ATF3, BAALC, BAAT, BHLHE40, BIN1, BNIP5, C22orf42, CA7, CALB1, CALB2, CALY, CATSPERG, CAVIN1, CCL20, CCNB1, CCNB2, CD9, CDH17, CDHR2, CDHR3, CDKN1A, CDKN2B, CEACAM6, CELA3B, CENPE, CEP85, CFC1, CFTR, CHGA, CHGB, CLDN18, CLPS, COL16A1, COL1A2, COL21A1, COXFA4L3, CPA1, CPA2, CPB1, CTSE, CTSV, CXCL2, CXCL8, CYP1A1, CYP2W1, DLGAP5, DPP4, DUOX2, DUSP4, EDN1, EDN3, EDNRB, ELAVL2, ELAVL3, ELF3, EMP1, ENPP1, ENPP7, ERO1B, ETS1, F10, F2RL1, FABP2, FABP3, FBXO2, FGA, FGB, FGFBP1, FGG, FOSB, FRZB, FST, FSTL5, FXYD3, GAD2, GADD45B, GATA2, GATM, GDF15, GJA1, GNRH2, GP2, GPRC5A, GPX2, GSTA1, GSTA2, GUCY2C, HAPLN1, HEPACAM2, HMGCS2, HMOX1, HOPX, HPGD, HPX, IFI6, IGFBP3, IGFBP4, IGFBP5, IL18, INS, INSIG1, ISL1, ITGA2, ITGA4, KATNBL1, KCNJ13, KCNK16, KCNK17, KLF4, KRT23, KYNU, LAMA3, LAMB3, LAMC2, LCP1, LGALS2, LGALS4, LHX1, LIPH, LMO2, LMO7, LUM, LYPD1, MEP1A, MLN, MLXIPL, MMP1, MMP10, MPZ, MST1, MT1A, MT1B, MT1E, MT1F, MT1H, MT1M, MT2A, MTTP, MUC13, MUC15, MUCL3, MX1, MYC, MYOF, NCOA7, NFKBIZ, NPY, NR2F1, ONECUT3, PARM1, PAX4, PAX6, PCDH10, PCK1, PCLO, PCP4, PCSK2, PGF, PHGR1, PITX2, PLAC8, PLAT, PLAU, PLN, PMEPA1, PPP1R1A, PRDM1, PREX1, PRSS1, PRSS2, PRSS3, PTF1A, PTN, PTPRN, PYY, RAMP1, RASIP1, RBP2, REEP6, REG4, RGS4, RUNX1T1, S100G, S100P, SAMD11, SCG3, SCG5, SCGN, SCTR, SDCBP2, SELENOP, SEMA3B, SERPINA1, SERPINA6, SERPINE2, SERTM1, SEZ6L, SFRP1, SHISAL2B, SI, SLC15A1, SLC2A1, SLC2A3, SLC44A4, SLC46A1, SLC67A1, SLC6A14, SLC7A7, SLC7A8, SLN, SMLR1, SPARC, SPOCK2, SPP1, SQSTM1, ST6GALNAC1, STMN2, SULT1E1, TAC3, TAGLN3, TCF4, TCN1, TDO2, TF, TFF3, TFPI, THSD1, TIMP2, TIMP3, TM4SF1, TM4SF4, TM4SF5, TMEM176A, TMEM176B, TMEM45B, TMT1B, TNC, TNFRSF11B, TNFSF10, TOP2A, TPH1, TSPAN1, TSPAN8, TTR, UGT2A3, UGT2B10, UGT2B11, UGT2B15, UGT2B4, UNC5B, UPK1A, UPK1B, VGF, VSIG1, ZFP36

Column: EMS126856-supplement-Supplementary_Data_Set_3.xlsx-0_progenitor_dark_blue-Names
Caption: data set confirmed the presence of ductal cell subtypes in the PDLOs (Fig. 7a, **Supplementary Data 3**)
Genes (297): ADH5, AFDN, ALDH7A1, ALYREF, ANP32A, ANP32B, ANP32E, AP2S1, APEX1, APOA1, APOE, APRT, ARF5, ARGLU1, ARL3, ARL6IP4, ATOX1, ATP2B1, ATP5F1A, ATP5F1B, ATP5F1C, ATP5F1D, ATP5F1E, ATP5IF1, ATP5MC2, ATP5MC3, ATP5ME, ATP5MF, ATP5MG, ATP5MJ, ATP5MK, ATP5PD, ATP5PF, ATP5PO, BANF1, BASP1, BBLN, BEX1, BEX2, BEX3, BEX4, BOD1, BTF3L4, C11orf58, C1QBP, CALD1, CALU, CBX1, CBX3, CBX5, CCAR1, CCND1, CCT2, CDH2, CDH6, CDK2AP1, CDK4, CENPV, CENPX, CIAO2B, CIRBP, CKB, CKS2, CLDN6, CNN3, COL2A1, COMMD6, COPE, COPS9, COXFA4, CSPP1, CSRP2, CTNNBIP1, CTXN1, DBI, DBN1, DDAH2, DEK, DLK1, EID1, EIF1B, EIF3F, ELOB, ENY2, ERH, ETFB, FBLN1, FKBP3, FLRT2, FN1, FUS, GCA, GCSH, GLRX5, GMNN, GNG5, GPC3, GTF2A2, GTF2I, H2AZ1, H2AZ2, HACD3, HES4, HIKESHI, HMGA2, HMGB1, HMGB2, HMGB3, HMGN1, HMGN2, HMGN3, HNRNPA1, HNRNPA2B1, HNRNPA3, HNRNPAB, HNRNPD, HNRNPDL, HNRNPH1, HNRNPH3, HNRNPM, HNRNPR, HSBP1, HSPD1, HSPE1, HYAL2, ID3, IGF2BP1, IGFBP2, ILF2, ILF3, JAG1, JPT1, KHDRBS1, LAMTOR4, LAPTM4B, LDHB, LRATD1, LSM4, LSM5, LSM6, LSM7, LSM8, LUC7L3, LYPD6B, MACROH2A2, MAGOH, MARCKS, MARCKSL1, MCRIP1, MDK, MESD, MEX3A, MICOS10, MRPL11, MRPL47, MRPL51, MRPS26, MT-ATP8, MT-ND1, MT-ND3, MT-ND4L, MT-ND6, MYL6B, NAP1L1, NASP, NBDY, NDUFAB1, NDUFAF8, NDUFB11, NDUFB2, NDUFB7, NDUFC2, NDUFS5, NDUFS6, NDUFS8, NETO1, NICOL1, NIPSNAP1, NME1, NPM1, NREP, NUCKS1, NUCLEOLIN, NUTF2, ODC1, OSTC, PAFAH1B3, PAPSS1, PDCD5, PDIA6, PDX1, PFDN5, PGRMC1, PHGDH, PHPT1, PIN1, PKDCC, PLEKHJ1, PNISR, PNN, POLR2J, PPDPF, PPIB, PPP1R14B, PPP4C, PRDX2, PRDX6, PRKDC, PRMT1, PRTG, PRXL2A, PSIP1, PSMA3, PSMA4, PSMB6, PTGES3, PTMS, PUF60, RAB34, RAB4A, RACK1, RAN, RANBP1, RBIS, RBM25, RBM8A, RBMX, RBX1, RCN2, RNF7, RPAIN, RTF1, RTRAF, SEC11A, SELENOH, SELENOW, SEM1, SEPTIN7, SERBP1, SET, SF3B6, SFPQ, SINHCAF, SIVA1, SLC25A3, SMARCB1, SMC3, SNF8, SNRPB, SNRPB2, SNRPD1, SNRPE, SNRPF, SNRPG, SORD, SOX11, SOX9, SRP9, SRRM1, SRRM2, SRSF2, SRSF3, SRSF7, SRSF9, SSB, SSBP1, STAT1, STMN1, STMP1, STOML2, SUB1, SUMO1, SUMO2, TCEAL9, TIMM13, TIMM8B, TMEM14B, TMEM98, TMSB15A, TOMM22, TPRKB, TRIR, TSPAN6, TTYH1, TUBB2B, TXNDC17, UBE2E3, UBE2I, UQCC2, UQCR10, UQCRH, VTN, XRCC5, XRN2, YBX1, ZFP36L2, ZNF428
